Paper: PMC3918046
Gene lists read by software from the paper's tables and supplementary files (Rummagene). Names were converted to human gene symbols, whatever the organism studied; row order is not kept.

Column: jcmm0015-1896-SD2.doc-0-Protein_name
Caption: Proteins up-regulated in SS-AF-MPCsTable S2 Proteins up-regulated in RS-AF-MPCsTable S3 Proteins expressed in RS-AF-MPCs only
Genes (7): CLIC4, COL1A1, HSPA8, FKBP9, RCN3, HSPB1, ANXA5
